Paper: PMC8846994
Gene lists read by software from the paper's tables and supplementary files (Rummagene). Names were converted to human gene symbols, whatever the organism studied; row order is not kept.

Column: ECAM2022-4093138.nxml--Gene_targets
Caption: the PDB IDs of the nine gene target proteins were downloaded (Tables 1 and **2**)  The ID of each gene target protein obtained from the PDB databaseFOSIL6AKT1CASP3MAPK8MAPK3MAPK1TNF5HT1B
Genes (8): AKT1, CASP3, FOS, IL6, MAPK1, MAPK3, MAPK8, TNF
